Paper: PMC8770117
Gene lists read by software from the paper's tables and supplementary files (Rummagene). Names were converted to human gene symbols, whatever the organism studied; row order is not kept.

Column: 41586_2021_4249_MOESM5_ESM.xlsx-adult_sets_genes-Unnamed_1
Caption: three independent cohorts (n = 351 women) for which longitudinal data were available (Fig. **2**)  Full list of gene sets with significant negative correlation to gestational age in at least three independent cohorts. Gene sets were discovered in cohort H and confirmed in at least two other cohorts (A, B or G). The slope is the average change in gene set expression in CPM per week. Adjusted P value for discovery cohort. Number of cohorts with significant signal, including discovery cohort. Type, origin of dataset, fetal or adult tissue. Additional sheets for component genes for each set of adult or foetal genes
Genes (522): ABCB4, ABCB9, ABCG2, ABHD17B, ACP5, ADAM19, ADAM28, ADCY10, ADPRM, AHDC1, AIM2, AK8, AKAP12, AKT1, ALPG, AMPD1, ANKRD10, ANKRD28, ANOS1, AP1S3, AQP4, AQP5, AR, ARHGAP24, ARHGAP25, ARPP21, ARRDC1, ARSA, ARX, ASH1L, ATP1B3, BACE2, BAIAP3, BANK1, BAP1, BCAS4, BCR, BHLHE41, BIRC3, BLK, BLNK, BMP15, BNC1, BRCA1, BRSK1, BTLA, BTNL9, CABYR, CADM1, CADPS2, CARMIL2, CBX2, CCDC141, CCDC39, CCDC40, CCDC81, CCR10, CD180, CD19, CD22, CD37, CD40, CD52, CD70, CD79A, CD83, CD9, CDH23, CFAP53, CFTR, CHD7, CHD9, CHPF, CIBAR2, CKMT2, CLASP1, CLASP2, CLDN14, CLDN3, CLEC14A, CMTM7, CNBP, CNFN, CNOT1, CNOT2, CNOT9, CNR2, CNTNAP2, COBL, COBLL1, COCH, COL15A1, COL19A1, COL4A1, COL4A2, COL4A3, COL4A4, COL4A5, COL4A6, COL8A1, COL9A3, COX7A2L, CPNE5, CRELD2, CRH, CST6, CTDP1, CTHRC1, CXCR5, CXXC5, CYB561A3, CYB5A, CYP11A1, CYP17A1, CYP19A1, CYP7B1, CYSLTR1, DBN1, DCAF17, DCC, DDR2, DERL3, DHH, DHX37, DMRT3, DNAAF1, DNAAF11, DNAAF19, DNAAF4, DNAH1, DNAH11, DNAH5, DNAJB9, DNTT, DOK4, DOK7, DPCD, DPEP1, DRAM2, DRC4, DUSP22, DUSP26, DUSP6, E2F5, EBF1, EBI3, EIPR1, ELK3, ELL2, ERCC6, ERG, ERGIC1, ERLEC1, ERO1B, ESR1, ESR2, EZR, FAM241A, FANCM, FCER2, FCGR2B, FCMR, FCRL1, FCRL2, FCRL3, FCRL5, FCRLA, FEZF1, FGF17, FGF8, FGFR1, FHIT, FKBP11, FKBP2, FLRT3, FMR1, FOXH1, FOXL2, FSCN1, FSHB, FSHR, FXYD1, FXYD2, GAB1, GABPB1, GATA3, GATA4, GBP4, GDF9, GGA2, GJA1, GMPPB, GNB5, GNG3, GNG7, GNRH1, GPM6A, GPR176, GPRC5D, GPSM1, GREB1L, HDLBP, HERPUD1, HESX1, HFM1, HHIP, HID1, HLA-DOA, HLA-DOB, HM13, HMHB1, HOXA10, HOXA11, HOXA9, HPS4, HS6ST1, HSD17B4, HSD3B2, HSP90B1, HVCN1, IFT57, IGF1, IGLL5, IKZF3, IL17RD, IL5RA, IL6, INHA, INHBA, INHBB, ISCU, ISL1, ITGA8, JCHAIN, JSRP1, JUP, KANK2, KATNIP, KCNMA1, KCNN3, KDELR1, KDELR2, KDELR3, KDM4B, KDM5B, KIF27, KISS1, KISS1R, KLHL10, KLK1, KRTCAP2, LAPTM5, LARGE1, LARGE2, LBH, LCN6, LCN8, LEP, LEPR, LHCGR, LHPP, LHX1, LIMS2, LMAN1, LMAN2, LMF1, LMNA, LMTK3, LRFN2, LUC7L3, LY6H, LY9, LYPD6B, MACROD2, MAGED1, MANEA, MANF, MAP1LC3B, MAP3K1, MARCHF1, MCM8, MDM2, MDM4, MED1, MEF2C, MEI1, MEIOB, MELTF, METTL8, MIXL1, MLXIP, MME, MOXD1, MPPED2, MRPS22, MS4A1, MT1X, MTF2, MYDGF, MYL2, MYO5C, MYOCD, MZB1, NANOS1, NAV1, NCOA3, NF2, NFKB2, NFKBID, NHERF1, NIPBL, NKX6-3, NME5, NPHP3, NPVF, NPY, NR0B1, NR5A1, NSMCE2, NSMF, NUDT11, NUP107, NXPE4, NXPH4, ODAD4, OFD1, ORAI2, OSBPL10, OTOL1, P2RX5, P4HA2, PAIP2B, PARM1, PDGFB, PDIA4, PDIA6, PDPN, PEG10, PERP, PGR, PHB2, PIK3CA, PKHD1L1, PLA2G2D, PLAAT2, PLEKHG1, PLEKHG7, PLIN3, PLPP5, PNISR, PNOC, POLA1, POLA2, POLR3A, POLR3H, POR, PPFIBP1, PPM1K, PPP2R2C, PPP2R3C, PPP3CC, PRCD, PRDM2, PRDX4, PROK2, PROKR2, PRSS16, PSMC3IP, PTPN1, PXDN, QRSL1, RAB30, RABAC1, RAG1, RAG2, RALGPS2, RASGRP3, RBP4, REL, RFX3, RHBDF2, RHPN1, RIMKLB, RNF43, ROPN1L, RPS11, RPS4Y2, RRAS2, S100A1, S1PR4, SARDH, SCHIP1, SCNN1B, SDC1, SDF2L1, SEC11C, SEC63, SEL1L3, SELENOF, SELENOS, SEMA3A, SEMA4B, SEMA6A, SERPINI1, SETBP1, SH2D4B, SH3TC1, SIAH2, SLAMF7, SLC35E3, SLC38A11, SMAD1, SMAD4, SMAGP, SMARCB1, SMARCE1, SMIM14, SMIM3, SMO, SNX2, SOCS2, SOHLH1, SOX10, SOX9, SP100, SP110, SP140, SPA17, SPACA3, SPAG17, SPAG4, SPANXB1, SPATS2, SPCS2, SPCS3, SPEF2, SPIB, SPIDR, SPON1, SPRY4, SRC, SRY, SSR3, SSR4, STAG3, STAP1, STK36, STRA6, STRN3, STX7, SUFU, SWAP70, SYCE1, SYCP3, SYNE3, SYNPO, TACR2, TACR3, TAF4B, TAF7, TBC1D9, TCOF1, TDRD9, TERT, TEX11, TEX14, TEX15, TEX9, TFEB, TGFB2, TGFBR3L, TLR10, TMED9, TMEM154, TMEM156, TMEM217, TNFRSF13B, TNFRSF13C, TNFRSF17, TOP2B, TP53, TP53INP1, TP63, TPD52, TRAF5, TRAF7, TSG101, TSPAN14, TTLL1, TUBB2B, TXNDC11, TXNDC15, TXNDC5, UBE2J1, UGT2B17, VAMP7, VDR, VOPP1, VPREB1, VPREB3, WDR11, WNT10A, WNT4, WNT5A, WNT7A, WNT9B, WT1, WWOX, WWP2, XBP1, XPNPEP2, XRCC2, ZBTB32, ZCCHC7, ZDHHC21, ZFPM2, ZMPSTE24, ZMYND15, ZNF22, ZNF366, ZNF608, ZNF860

Column: 41586_2021_4249_MOESM5_ESM.xlsx-fetal_sets_genes-Unnamed_1
Genes (1144): AADACL2, AARS1, ABCA13, ABHD8, ABI3BP, ABLIM1, ABRACL, ACBD4, ACKR1, ACOT9, ACP3, ACSM1, ACTN2, ACTR10, ADAM22, ADAM33, ADAMTS1, ADAMTS2, ADAMTS6, ADAMTSL1, ADCY1, ADCYAP1R1, ADGB, ADGRB2, ADGRD1, ADGRF5, ADGRL3, ADGRL4, ADPRS, AFAP1L1, AFAP1L2, AFDN, AFF3, AGBL2, AGR3, AK7, AK8, AK9, AKAP14, AKR1D1, AKT3, ALCAM, ALDH3B1, ANGPTL5, ANKDD1B, ANKFN1, ANKK1, ANKMY1, ANKRD18B, ANKRD45, ANKRD66, ANKUB1, ANP32E, ANXA13, AOX1, APCDD1, APCDD1L, APLN, APLNR, APOBEC4, ARHGAP10, ARHGAP23, ARHGAP30, ARHGAP39, ARHGAP42, ARHGEF15, ARHGEF26, ARL4D, ARMC2, ARMC3, ARMH1, ARMH2, ARMH4, ARPP21, ARSI, ARX, ASB14, ASB2, ASB8, ASCL1, ASPA, ATG3, ATG9B, ATP4B, ATP6V0E2, ATP9B, ATXN1L, AUTS2, AXDND1, B3GAT1, B4GALT2, B9D1, BBOF1, BBS10, BBS5, BCL6B, BEND4, BHLHE22, BLOC1S3, BMP1, BRD7, BTG1, BTG4, BTNL9, C10orf67, C10orf95, C11orf16, C11orf52, C11orf97, C16orf46, C17orf100, C19orf12, C1QTNF3, C1QTNF8, C1orf141, C1orf87, C21orf58, C22orf15, C22orf23, C6, C6orf118, C6orf52, C7orf57, C8B, C8orf34, CA12, CA2, CABCOCO1, CACHD1, CACNA1A, CACNA2D1, CACNG6, CACNG8, CADM4, CADPS, CALB2, CALCR, CALCRL, CALHM4, CALN1, CAMK2B, CAMK2N2, CAMKV, CAPN13, CAPN8, CAPNS1, CAPS, CAPS2, CAPSL, CARD10, CATIP, CATSPERD, CC2D2A, CCBE1, CCDC13, CCDC146, CCDC148, CCDC157, CCDC160, CCDC17, CCDC170, CCDC181, CCDC190, CCDC191, CCDC198, CCDC30, CCDC33, CCDC39, CCDC40, CCDC60, CCDC74A, CCDC74B, CCDC78, CCDC81, CCDC89, CCM2L, CCNA1, CCND1, CCNO, CD164L2, CD24, CD34, CD93, CDC20B, CDC23, CDH11, CDH13, CDH26, CDH5, CDHR3, CDHR4, CDK5RAP1, CDNF, CELF4, CEP126, CEP19, CERKL, CERS3, CES4A, CETN2, CFAP100, CFAP107, CFAP119, CFAP126, CFAP141, CFAP144, CFAP157, CFAP184, CFAP206, CFAP20DC, CFAP210, CFAP221, CFAP251, CFAP263, CFAP276, CFAP298, CFAP299, CFAP300, CFAP43, CFAP44, CFAP45, CFAP46, CFAP47, CFAP52, CFAP53, CFAP54, CFAP57, CFAP58, CFAP61, CFAP65, CFAP69, CFAP70, CFAP73, CFAP74, CFAP77, CFAP90, CFAP91, CFAP95, CFAP96, CFAP99, CGA, CGNL1, CHD5, CHRDL1, CHRM3, CHRNA7, CHST6, CHST9, CIBAR2, CILP, CIMAP1B, CIMAP1D, CIMAP3, CIMIP1, CIMIP2B, CIMIP2C, CIMIP5, CIMIP6, CIRSR, CISD3, CLDN5, CLDN8, CLEC14A, CLEC19A, CLEC1A, CLXN, CMTM3, CNGA4, CNTN1, CNTN3, CNTNAP2, COA1, COL16A1, COL17A1, COL28A1, COL5A3, COLEC12, COMMD9, COPRS, COX17, CPA1, CPE, CPXM2, CPZ, CRHBP, CRISP2, CRKL, CRMP1, CROCC2, CRYM, CSAD, CSPP1, CSRP2, CST6, CTSK, CTXN1, CXCR4, CYP1A1, CYP1B1, CYP4B1, CYRIA, CYYR1, DAGLA, DAW1, DBI, DCDC1, DCDC2, DCDC2B, DCHS1, DCUN1D3, DDIT4, DDX31, DEAF1, DENND10, DENND1B, DERL3, DEUP1, DGKE, DIO1, DIPK2B, DLC1, DLEC1, DLK1, DLL3, DLL4, DLX1, DLX2, DLX5, DNAAF1, DNAAF11, DNAAF19, DNAAF2, DNAAF3, DNAAF4, DNAAF6, DNAAF8, DNAH1, DNAH10, DNAH11, DNAH12, DNAH2, DNAH3, DNAH5, DNAH6, DNAH7, DNAH9, DNAI1, DNAI2, DNAI3, DNAI4, DNAI7, DNAJB13, DNAJB2, DNAL1, DNALI1, DOC2A, DOCK11, DOCK7, DOCK9, DOK5, DPCD, DPF2, DPT, DRC1, DRC10, DRC12, DRC2, DRC3, DRC5, DRC7, DRC9, DTHD1, DTX1, DTX4, DUSP23, DYDC1, DYDC2, DYNC1I1, DYNLRB2, DYNLT2B, DYNLT4, DYNLT5, DYRK4, DZANK1, EBF2, ECSCR, ECT2L, EEF1A2, EFCAB10, EFCAB12, EFCAB6, EFHB, EFHC1, EFHC2, EGFL7, EGR2, EIF2S1, EIF3F, ELANE, ELAVL4, ELOVL6, ELP6, EMX2, ENC1, ENKD1, ENKUR, ENO4, EOMES, EPCAM, EPHA7, EPHB6, ERBB4, ERG, ERICH3, ERLN, ERMARD, ESRRG, ETFRF1, EXOC6, EXOSC1, EYA1, FABP3, FABP6, FAHD2B, FAM124A, FAM124B, FAM162B, FAM174A, FAM181A, FAM216B, FAM221B, FAM227A, FAM229B, FAM3D, FAM47E, FAM81A, FAM81B, FANK1, FAP, FASN, FBN1, FBXL13, FBXL7, FBXO15, FBXO36, FBXO4, FBXO44, FBXW10B, FBXW7, FBXW9, FCGR2B, FCGR2C, FECH, FEZF2, FGF12, FGFR1, FHAD1, FKBP10, FKBP7, FLACC1, FLRT2, FMO3, FNDC5, FOXC1, FOXF1, FOXJ1, FOXN4, FOXP1, FRMPD2, FRRS1, FSIP1, FSIP2, FURIN, FUT9, FUZ, GABBR1, GABBR2, GAD1, GAD2, GADD45G, GALNT18, GALNT7, GALT, GAP43, GARNL3, GAS1, GBP6, GCOM1, GFRA1, GFRA2, GHR, GJB7, GLB1L2, GLT8D2, GMIP, GNL3, GOLGA8B, GON7, GPR37, GRB14, GREB1L, GREM2, GRIA2, GRIN3B, GRK5, GRM5, GSTA2, GSTA3, HACE1, HAGHL, HAPLN1, HAUS2, HECW2, HES1, HEY1, HHAT, HHATL, HHLA2, HIC1, HIPK2, HIVEP2, HMCN1, HMCN2, HMGA1, HOATZ, HOXA10, HOXB3, HOXB7, HOXC11, HOXD3, HOXD8, HPCA, HS3ST1, HS3ST3A1, HSP90AA1, HSPA1A, HSPA1B, HSPA1L, HSPA5, HSPBP1, HYDIN, ICA1L, IFFO1, IFT22, IFT38, IFT54, IFT56, IFT57, IFT70A, IGSF21, IGSF9B, IK, IKBIP, IL33, IL5RA, INA, INHBA, INKA1, INO80C, IQANK1, IQCH, IQUB, ISLR, ITGA8, JAG1, JAG2, JAM2, JAM3, JCAD, KATNIP, KBTBD11, KCNE1, KCNJ16, KCNRG, KCTD15, KDELR3, KDR, KHDRBS3, KIAA0825, KIAA1671, KIAA2012, KIF19, KIF27, KIF6, KIF9, KIN, KL, KLF2, KLHDC8A, KLHDC9, KLHL21, KLHL31, KLHL4, LAMA2, LAMB1, LCA5, LCA5L, LCAT, LDB1, LDB2, LDLRAD1, LEKR1, LEPR, LETMD1, LGSN, LHFPL6, LHX1, LHX2, LHX6, LIAT1, LIMCH1, LKAAEAR1, LMNTD1, LMO1, LOX, LOXHD1, LPAR3, LPAR4, LPL, LPO, LRATD1, LRGUK, LRIG3, LRP2BP, LRP6, LRRC10B, LRRC18, LRRC23, LRRC26, LRRC27, LRRC34, LRRC36, LRRC43, LRRC46, LRRC56, LRRC71, LRRC73, LRRC74B, LRRC9, LRRIQ1, LRRIQ3, LRTOMT, LUM, LYPD2, MADCAM1, MAF, MAGI1, MAK, MAL, MAP3K19, MAP6, MAPK11, MAPK15, MAPK8IP2, MARCHF10, MARCKSL1, MAT1A, MB, MBD1, MDH1B, MECOM, MED20, MED29, MEF2C, MEI4, MEIG1, MEIS2, MEOX2, MEST, METTL1, METTL17, METTL25, MFAP4, MFAP5, MFNG, MGAT4D, MLLT3, MMP2, MN1, MNS1, MOBP, MORN2, MORN5, MPHOSPH10, MPZL2, MRLN, MROH9, MRPL42, MRTO4, MSC, MT3, MTHFD2, MVD, MYCBPAP, MYO6, MYRIP, NANOS1, NAT1, NCALD, NCBP1, NDNF, NECAB1, NEK10, NEK11, NEK5, NELL2, NEUROD1, NEUROD2, NEUROD6, NEUROG1, NFATC3, NHLH1, NHLH2, NHLRC4, NKAIN3, NME5, NME9, NNAT, NOD1, NOM1, NOMO1, NOSTRIN, NOTCH4, NOVA2, NPHP1, NPPC, NPY1R, NRARP, NRN1, NRP1, NRXN3, NTF3, NTN1, NTRK2, NTS, NUDT7, NUMBL, NWD1, NXPH4, OCIAD2, ODAD1, ODAD2, ODAD3, ODAD4, ODC1, ODF2L, OGFOD3, OMG, OSCP1, OXTR, P3H3, PACRG, PALM, PAMR1, PBK, PCBP4, PCDH17, PCDH18, PCDH8, PCDH9, PCLO, PCOLCE, PCSK5, PCSK6, PDE1C, PDE4DIP, PDGFRB, PDGFRL, PDXP, PENK, PHETA1, PHF21B, PHLDB2, PHYHIP, PI15, PI16, PIANP, PIERCE1, PIERCE2, PIGK, PIH1D2, PIK3R1, PITPNM1, PKDCC, PKN3, PLA2G10, PLEKHA1, PLEKHG5, PLEKHG7, PLEKHS1, PLPP2, PLPPR1, PLPPR3, PLS3, PLSCR5, PLVAP, PLXNA2, PLXNA4, PLXNC1, POLL, POLR2H, POLR2L, POMGNT2, POSTN, POU3F2, POU3F3, PPFIA3, PPIL6, PPOX, PPP1R16A, PPP1R18, PPP1R36, PPP1R42, PPP2R2B, PRDM14, PRH2, PRKG2, PRMT9, PRR29, PRRT2, PRSS48, PRSS54, PSENEN, PSMC6, PSMG1, PTBP2, PTCHD4, PTPRB, PTPRK, PTPRT, PWWP3B, QSOX1, R3HDM1, RAB36, RAB3IP, RABL2A, RABL2B, RALGAPA2, RALYL, RAMP2, RAPGEF5, RARRES2, RASA1, RASIP1, RASSF9, RBFOX1, RBIS, RBL1, RFX8, RGS11, RGS16, RGS22, RGS7BP, RHBDD1, RHOJ, RIBC1, RIBC2, RIC1, RIIAD1, RNF138, RNF32, ROBO3, ROBO4, ROPN1L, RP1, RPAP2, RPAP3, RPGR, RPGRIP1L, RPL3, RPLP0, RPS2, RPSA, RPSA2, RRAD, RSBN1, RSPH1, RSPH10B, RSPH10B2, RSPH14, RSPH4A, RSPH9, RSPO2, RTL5, RUVBL2, RWDD2A, S100PBP, S1PR1, SACK1C, SACS, SALL1, SALL3, SALL4, SAMD15, SATB2, SAXO2, SAXO4, SCARA5, SCD, SCGB2A1, SCN2A, SDHAF4, SEC14L3, SEH1L, SEMA3C, SERINC2, SERPINA6, SERPING1, SERPINI2, SEZ6, SH3PXD2B, SH3TC2, SHANK3, SHE, SHISA3, SHQ1, SIPA1L1, SLA, SLC16A2, SLC22A10, SLC22A4, SLC27A2, SLC28A2, SLC35A1, SLC36A4, SLC37A4, SLC44A4, SLC45A1, SLC4A7, SLC5A4, SLC6A15, SLC6A4, SLC9C2, SLCO2A1, SLFN13, SLIT3, SMARCA2, SMIM34, SMOC1, SNCAIP, SNCB, SNTG1, SNTN, SNX10, SNX21, SOCS2, SOCS4, SOST, SOX18, SOX30, SOX4, SOX7, SPA17, SPACA9, SPAG16, SPAG17, SPAG6, SPAG8, SPATA17, SPATA18, SPATA33, SPATA4, SPATA6L, SPATS1, SPEF1, SPEF2, SPMIP6, SPOCK1, SRCIN1, SRM, ST18, ST6GALNAC1, ST6GALNAC2, ST6GALNAC3, STAB2, STARD9, STAT5B, STK32B, STK33, STMND1, STOML3, STOX1, SUPT16H, SVEP1, SVIL, SVOPL, SYBU, SYN2, SYNGR3, SYP, SYT1, SYT4, SYT5, SYT7, SYT8, TACR1, TADA2B, TAGLN3, TAMALIN, TARS3, TBC1D8B, TCF15, TCP10L, TCTN1, TCTN2, TEK, TEKT1, TEKT2, TEKT3, TEKT4, TENM4, TEX26, TGFBR3, TGM3, THBS2, THSD1, THSD7A, TIE1, TIGD4, TIMM50, TM4SF18, TMC5, TMC7, TMEM100, TMEM132A, TMEM132C, TMEM135, TMEM144, TMEM178A, TMEM190, TMEM212, TMEM231, TMEM232, TMEM233, TMEM255B, TMEM67, TMPRSS7, TMSB15B, TNFAIP6, TOE1, TOGARAM2, TP53AIP1, TP73, TPGS1, TPPP3, TREM1, TRERF1, TRIB2, TRIM6, TRIM62, TRIM65, TRIO, TRIP13, TRIQK, TROAP, TRPC3, TRPM6, TSNAXIP1, TSPAN19, TSPAN4, TTC16, TTC21A, TTC23L, TTC29, TTC34, TTF1, TTK, TTLL10, TTLL13, TTLL3, TTLL6, TTLL9, TUBA4B, TUBB2B, U2AF2, UBAP2, UBE2I, UBXN10, UGT2B17, ULK4, UNC13A, UNC80, UROC1, USHBP1, USP2, USP49, UTRN, VCAM1, VIPR1, VSTM2L, VSTM4, VWA3A, VWA3B, VWA5B1, WARS2, WDR38, WDR49, WDR54, WDR90, WDR93, WFDC6, WNT9B, XPNPEP2, ZBBX, ZBED8, ZBTB17, ZBTB18, ZC2HC1C, ZDHHC1, ZDHHC11, ZDHHC8, ZFHX4, ZFP82, ZFPM2, ZIC2, ZKSCAN3, ZMYND10, ZMYND12, ZNF19, ZNF20, ZNF254, ZNF273, ZNF354A, ZNF391, ZNF43, ZNF436, ZNF474, ZNF497, ZNF512, ZNF521, ZNF546, ZNF584, ZNF587, ZNF605, ZNF608, ZNF628, ZNF700, ZNF747, ZNF761, ZNF773, ZNF799, ZSCAN1, ZSCAN22, ZZEF1

Column: 41586_2021_4249_MOESM4_ESM.csv--variable
Caption: our data from all full-term pregnancies without complications into a training set (n = **1**)  Full list of features selected by the Lasso for the gestational age model, including their weights in the model
Genes (615): AARS2, ABHD12, ABTB3, ACCSL, ACHE, ACKR3, ACTG2, ACTR3C, ACVR2B, ACYP2, ADCK2, AEN, AGAP6, AGBL2, ALDH2, ALDH5A1, ALDOB, ALKAL2, ALOX15, ALPK3, AMOT, ANGPT2, ANKRD37, ANKRD45, ANKS3, ANO8, AP1S3, APOA1, APOC3, APOL4, ARHGAP28, ARHGEF10, ARL4A, ARNT2, ARVCF, ASB2, ATG4D, ATG9B, AUH, B3GNT7, B4GALNT3, BAALC, BCL2L15, BDH2, BEX1, BGN, BHLHE40, BMP8B, BMPR1B, BNIP1, C11orf68, C16orf96, C1D, C1QTNF9, C20orf96, C4orf46, C5orf63, C9orf43, CA1, CA3, CA4, CACNA1A, CACNA1E, CALB2, CAMK4, CAMP, CAND2, CAPN3, CAPN6, CASP4, CASTOR2, CATSPERE, CCDC102A, CCDC137, CCDC24, CCDC73, CCL21, CCR3, CCT6B, CCZ1, CD1A, CD1E, CD209, CD5L, CD68, CD69, CD8B, CD96, CDC42EP2, CDCA4, CDO1, CELSR2, CENATAC, CEP126, CERS4, CFAP251, CFAP43, CGA, CGNL1, CHAC2, CHMP6, CHST7, CLDN3, CLEC4D, CLEC4M, CLGN, CLIC5, CLIP3, COL5A3, COL6A2, COL9A3, COPRS, COQ8B, CORO2A, COX18, CREB3L1, CRYL1, CSH1, CSH2, CSHL1, CTU2, CUX2, CXCL2, CYP11A1, CYP19A1, CYP2S1, CYP51A1, CYSLTR2, CYYR1, DDIT4, DDX3Y, DGAT1, DGAT2, DHFR2, DIPK2B, DIXDC1, DNAH8, DNAJB5, DNAJC28, DNASE1, DNASE1L3, DSC2, DZIP1, EBF3, EEF1A2, EEF1AKMT3, EFHD1, EFR3B, EGFR, EME1, EML6, ENGASE, EPS8L1, ETV2, EVX2, EXPH5, EYA1, F12, FAABTP, FABP1, FABP3, FAHD2A, FAM107B, FAM110A, FAM167B, FAM20C, FAM234B, FANCB, FBP1, FBXL13, FBXO28, FBXO36, FBXO40, FCER2, FCGR1A, FCN2, FGA, FGB, FGFR1, FHL3, FILIP1, FKBP7, FKBPL, FLACC1, FLNC, FMNL3, FMO2, FNBP1L, FNDC11, FOXP2, FPR3, FTCDNL1, FUT4, FXYD3, FZD6, GABRE, GALNT18, GAS6, GATA6, GC, GCAT, GCSAML, GCSH, GDA, GEM, GEMIN8, GHRL, GIPC2, GKAP1, GLUD2, GOLGA6L2, GOLGA8R, GON4L, GOPC, GPC3, GPN2, GPR18, GPR34, GPT2, GPX7, GRAPL, GSDMA, GTPBP3, GYPB, H2AC18, H3C11, H4C6, H4C9, HABP4, HAGHL, HBEGF, HBG1, HCAR2, HES4, HGH1, HIC2, HIRIP3, HLA-DQA2, HLCS, HMBS, HMG20B, HOPX, HOXA10, HRG, HS3ST4, HSCB, HSD17B1, HSD17B6, HSD3B1, HTRA1, HYAL1, HYPK, IER3, IFIT1, IGF2, IGFBP2, IGSF21, IKZF4, IL15, IL1RAP, IL33R, INHBA, INTS13, IRF6, IRX3, JAGN1, JCHAIN, KCND3, KCNMA1, KHDRBS3, KHK, KIAA1328, KISS1, KL, KLF15, KLF8, KLHL21, KLHL27, KLHL29, KLHL35, KLHL5, KLK1, KLRK1, KRT18, KRT8, LAMP3, LARGE2, LDB3, LETM2, LGALS14, LILRB5, LOC102724594, LRATD2, LRIG3, LRTM3, LTBP2, LYPD2, LYRM9, MAD2L1BP, MAMLD1, MAP2K6, MAP3K10, MAP3K15, MATCAP1, MCAM, MCCC1, MCEE, MCEMP1, MCM9, MCOLN1, MED22, MEIS2, METTL25B, MFGE8, MIX23, MKS1, MMP1, MMP2, MMP24, MMP8, MORC4, MPLKIP, MRPL12, MRPL23, MRPS12, MS4A4A, MSH5, MSMO1, MST1, MSTO1, MT-CO2, MT1F, MTCL1, MTLN, MXRA7, MYDGF, MYL4, MYLIP, MYO18B, MYO3B, NAAA, NAP1L2, NAV2, NBPF26, NCKAP5, NDFIP2, NDOR1, NEIL1, NEU1, NEURL1B, NEUROD2, NFE2L3, NFU1, NINL, NIPA1, NOPCHAP1, NOS1, NOX4, NPIPA3, NPR1, NREP, NRXN2, NSG1, NT5DC2, NTHL1, NUDT13, NXF3, OAZ3, ODAD2, ODAD3, OIT3, OLFM4, OLR1, P2RY6, PAFAH1B3, PALLD, PAPPA, PAPPA2, PAQR4, PAQR9, PBK, PCBD1, PCSK1, PCSK1N, PDE6G, PDE8B, PDIK1L, PDK4, PEG3, PFAS, PGAP2, PHF5A, PHLDA2, PI4K2B, PIGW, PIMREG, PITPNM3, PKD1, PLCXD1, PLCXD2, PLK2, PLPP1, PLPP3, PLPP6, PLS3, PNOC, PNPLA1, POC1B-GALNT4, PODXL2, PPIF, PPP1R17, PPP1R9A, PPP2R2B, PPP2R3B, PRDX2, PRIM2, PRKCZ, PROX1, PRRT1, PSG11, PSG3, PSG7, PSG9, PTDSS2, PTP4A3, PTPRM, PTX4, PYCR3, PZP, QPCT, RAB15, RAB6B, RAD23B, RAPGEF4, RASIP1, RBM3, RBP7, RBPMS, RCE1, RECQL4, REEP1, REEP2, RERG, RETN, RGPD1, RGPD6, RHEBL1, RIGI, RLIG1, RNASE1, RND3, RNF175, RNLS, ROM1, RP1L1, RPP14, RPS10-NUDT3, RUNDC3A, RUSF1, RYR3, S100A12, SCGB1C2, SCLY, SCN2A, SDR42E1, SEC14L2, SENP8, SERINC2, SERPINB10, SHF, SHROOM1, SIL1, SKIL, SLC25A14, SLC25A23, SLC26A6, SLC29A1, SLC35C1, SLC35D3, SLC39A7, SLC46A1, SLC4A11, SLC5A6, SLC7A11, SLC7A5, SMAD9, SMARCA1, SMIM13, SMIM24, SMN2, SMPD2, SNCAIP, SOBP, SORBS2, SOX5, SPATA22, SPATA24, SPATC1, SPINK2, SPINK5, SPON2, SPOPL, SPR, SPSB2, SPSB4, SPTLC3, SRRM5, SS18L1, ST14, ST6GALNAC4, STAG3, STAT1, SUCNR1, SVEP1, SYCP2L, SYNJ2BP, SYT17, SYTL2, TACC1, TACC2, TAGLN, TBC1D22B, TBCEL, TBL3, TCN1, TESPA1, TF, TFAP2A, TIAM2, TICAM2, TIGD6, TIMM9, TIMP4, TJP3, TLCD4-RWDD3, TM7SF2, TMEM14A, TMEM170A, TMEM184B, TMEM203, TMEM204, TMEM8B, TMEM91, TMSB4Y, TMT1A, TMTC1, TNFAIP6, TNFRSF13B, TP63, TPRA1, TRERF1, TRHR, TRIM9, TRIP13, TRPM4, TSPYL2, TTBK1, TTC24, TTC39A, TTLL1, TTR, TUBB6, TUSC3, TYW1B, UAP1L1, UBB, UBE2L6, UBXN10, UGT8, UNC119B, UNC45B, UQCC4, UQCC6, VAT1L, VGLL3, WDR25, WDR83, WDR90, WDR91, WFDC3, WRAP53, XPNPEP2, ZAN, ZBTB20, ZDHHC1, ZDHHC24, ZFP69, ZFY, ZNF132, ZNF165, ZNF19, ZNF219, ZNF222, ZNF234, ZNF280B, ZNF30, ZNF311, ZNF324B, ZNF385B, ZNF428, ZNF443, ZNF48, ZNF503, ZNF548, ZNF563, ZNF565, ZNF578, ZNF596, ZNF669, ZNF691, ZNF799, ZNF8, ZNRF1, ZSWIM5, ZZZ3
